Paper: PMC3877547
Source: Rummagene, which extracts columns of genes from supplementary tables. Genes are given as human symbols even where the study used another organism, and not in the table's order.

Column: cddis2013474x10.doc-0-Official_symbol; cddis2013474x9.doc-0-Official_symbol
Caption: Click here for additional data file
Genes (23): LGALS8, RAN, RPL15, GPRC5A, LDHA, WDR82, SRSF9, VDAC2, DIMT1, RPL18, RPL13, LASP1, CLTA, ATP5F1C, UNG, CHLSN, PPP1CC, DCD, PRPS1, RPL10L, CD59, RPL13A, PRDX1

Column: cddis2013474x12.doc-0-Primary_antibody; cddis2013474x9.doc-2-Primary_antibody
Caption: Click here for additional data file
Genes (7): PRDX1, RAG2, RAN, RAG1, PCNA, AICDA, RACK1
